Gene lists read by software from the paper's tables and supplementary files (Rummagene). Names were converted to human gene symbols, whatever the organism studied; row order is not kept.

Genes (44): KIFC1, USP1, LBR, SASS6, NCAPG, MELK, TFRC, ODC1, DIAPH3, CDCA7L, TK1, IQGAP3, CDC6, ESCO2, RRM2, BRCA1, RCOR2, NUSAP1, INCENP, LMNB1, BRIP1, E2F7, SLC45A3, PBK, GPR19, C3orf52, PSRC1, GPC2, HMGB2, TYMS, TTK, CCNA2, UHRF1, CEP55, BZW2, DEPDC1B, PLK1, SHCBP1, PRR11, PGM1, CDCA8, EZH2, ATAD2, SMC2
Column: 40246_2021_Article_350.nxml--Unnamed_0
Caption: and the genes and their coefficients are shown in Table **2**  Univariate Cox results and Lasso coefficients for risk score formula of genesKIFC1GPR19SLC45A3TYMSPLK1IQGAP3CDCA8UHRF1RRM2CCNA2CEP55TK1PBKDIAPH3SHCBP1DEPDC1BMELKBZW2TFRCPRR11CDC6NUSAP1E2F7ESCO2INCENPBRIP1CDCA7LRCOR2NCAPGGPC2PGM1C3orf52LMNB1BRCA1ATAD2EZH2TTKSMC2LBRHMGB2ODC1SASS6PSRC1USP1

Paper: PMC8359075
